Source: Rummagene, which extracts columns of genes from supplementary tables. Genes are given as human symbols even where the study used another organism, and not in the table's order.

Genes (184): A2M ACSBG2 ACTA1 ACTL6A AGO2 AGXT AHSA1 ALAS1 ALDH2 AMDHD1 ARG1 ASCC2 ASPA ATP1A1 ATP2A1 BAG6 BCL6 BGN CALB1 CALM1 CAMK2B CAV3 CCN1 CCNB1 CCNF CCNJ CCT3 CDK7 CDKN1B CEBPD CHRNA1 COL1A1 COL1A2 COMMD7 CORO1A CORO1C COX6B1 CRHBP CTSS DAD1 DAG1 DDX21 DIO3 DNAJB6 DNASE1L3 DNMT1 DPP4 EHD4 ENDOU EPN2 EPN3 ERCC3 ETF1 FAP FARSA FASTKD4 FCGBP FGF9 FKBP2 FMR1 FN1 FOSL2 FTH1 FUBP1 FXYD2 GATD3 GBP7 GCAT GCLM GDF5 GJB2 GLDC GLRX GLUL GMNN HBB HDAC1 HDAC2 HDAC9 HEXB HHIPL2 HINT2 HM13 HMG20A HMGB1 HSPA1A HSPA5 HSPA9 HSPD1 INA IPMK JUN KDELR2 KIT KLF9 KLK15 KRAS LDHA LDHB LRRC20 LYPLAL1 MAP2K1 MAP3K1 MAPK1 MAX MBD3 MBP MCM2 MCM3 MCM5 MCM7 MCRIP2 MGAT4B MMP11 MMP13 MMP19 MMP2 MYH11 MYL7 MYL9 NCOR1 NEK3 NFIB NFIX NME7 NMRK2 NOLC1 NPM1 NR3C2 OCM OLFM4 PAAF1 PAPSS1 PCNA PDIA6 PEBP1 PGM2 PIM1 PIM3 PKM PKN1 PLP1 POR PPARD PPP2R5E PRMT1 PRPS2 PSMA2 PTBP1 RAB11A RAC2 RAF1 RBM14 RCC1 RCOR2 REV1 RPA1 RRBP1 RUNX1 SACK1A SFRP2 SLC16A6 SLC31A1 SLC6A14 SLC7A3 SOD1 SOX4 SPARC SULT2B1 TBX2 TCP1 TFAP2A TGIF1 TIMP2 TIMP3 TMEM79 TOP1 TUBA3C TXNDC2 UBQLN1 UBTF XPNPEP2 YWHAZ ZFP36
Column: 12864_2016_2699_MOESM19_ESM.xlsx-Sheet3-Unnamed_1

Genes (131): A2M ACSBG2 ACTA1 ACTL6A AGXT AHSA1 ALAS1 ALDH2 ARG2 ASPA ATP1A1 ATP2A2 BAG6 BGN CALB1 CALM1 CAMK2B CAV3 CCN1 CCNB1 CDK7 CDKN1B CEBPD CHD4 CHRNA1 COL1A1 COL1A2 COMMD7 CORO1C COX6B1 CRHBP CTSS DAD1 DAG1 DDX21 DNAJB6 DNASE1L3 EHD4 ENDOU EPN3 ERCC3 ETF1 EZH2 FARSA FCGBP FKBP2 FLVCR2 FMR1 FN1 FOSL2 FTH1 FUBP1 GATD3 GCAT GCLM GLDC GLRX GLUL HBB HDAC1 HEXB HINT2 HM13 HMG20A HMGB1 HSPA5 HSPA9 HSPD1 JUN KDELR2 KIT KLF9 KLK15 KRAS LDHB LRRC20 LYPLAL1 MAP2K1 MBD3 MCM2 MCM3 MCM5 MCM7 MMP13 MMP2 MYH11 MYL7 MYL9 NCOR1 NEK3 NFIX NME7 NMRK2 NPM1 OLFM4 PAPSS2 PEBP1 PGM2 PIM1 PKM PKN1 PLP1 POR PPP2R5E PRMT1 PRPS2 RAB11A RAC2 RBM14 RCC1 REV1 RPA1 SFRP2 SLC16A6 SLC31A1 SLC6A14 SLC7A3 SOX4 SPARC SULT2B1 TBX2 TCP1 TFAP2A TGIF1 TMEM79 TUBB TXNDC2 UBQLN1 UBTF XPNPEP2 YWHAZ
Column: 12864_2016_2699_MOESM11_ESM.docx-0-Unnamed_1

Paper: PMC4884423
